Gene lists read by software from the paper's tables and supplementary files (Rummagene). Names were converted to human gene symbols, whatever the organism studied; row order is not kept.

Genes (88): GLIPR1 PTMS ALPL SOS1 LMOD1 CRYZ PSPH LSS IL15 CENPB HLA-B MTUS1 NFIB GGT1 MID1 GSTM3 EFHD1 AMFR SLC38A4 ADA LOC102724197 ADA2 RPP25 HLA-F EPB41L3 IGFBP3 COL18A1 OXTR CES1 GCFC2 TOX KCNK2 PPP1R12B ACOT2 CDKL1 CX3CL1 PSMB8 SGCA SF1 NLGN1 ADGRG1 RUNX1T1 ZFP36L2 DDX17 NPR3 BST1 PLA2G4C FGF9 MSX1 PSMB9 NQO2 CA12 GSTT2 GGTLC1 EFNB2 CACNB4 MYLK ERAP2 CRYBB2 CDK11A IGFBP5 FEZ1 RCAN2 PER3 RAB3B AEBP1 CRISPLD2 EIF5A RGS5 CCN5 HSPA2 GSTM4 MICAL1 PTK2 ELN CPQ PDE4DIP LUZP2 SYDE1 AGAP1 HEY2 GFRA1 ADCY3 PEX6 KRR1 SLC1A4 GSTM2 HSPB6
Column: pone.0002847.s003.xls-Increase-Unnamed_1
Caption: in Figure 1A. A complete list of the differential expressed genes is shown in **Table S3**  Genes differentially expressed in normal AA ONH astrocytes compared to their CA counterpart using Lima. List of genes differentially expressed in AA ONH astrocytes compared to CA ONH astrocytes, obtained by using Limma package in Bioconductor.(0.06 MB DOC)  Click here for additional data file

Genes (88): FMOD CPA4 QPRT ST3GAL5 RGS7 CCL20 HDAC9 IL6 FLT1 ATP10A RNF20 PTPN3 MAP3K5 TEK ZNF804A GLRX GNA14 COL13A1 CCND2 TGM2 GRK3 CFLAR SPRY1 LRRN3 LXN STXBP6 COL4A6 LRRC17 TSPAN13 KRT18 STAC ESM1 JAM2 ANGPT1 PTGS2 BHLHE40 TNFSF4 MYOZ2 EIF5A GALC MAGED4 SPCS3 HBEGF PSTPIP2 SLC24A3 ADI1 ELP5 NPAS1 MAB21L1 CTSC MFAP2 NID2 TRIB3 SLC4A7 ANXA10 HLA-DPA1 ANTXR1 SOX11 CCDC68 PLAUR FZD7 PPME1 ZNF468 UCP2 PAMR1 LIF UCHL1 SLC39A4 STC1 EPHA5 JUP GPX3 FLNB PTHLH EPHB4 AGT KRT8 TNFRSF10D PLOD2 EPHA2 RBM3 SRSF6 ADAMTS3 SINHCAF RGS2 ITGA6 DSG2 BEX4
Column: pone.0002847.s003.xls-Decrease-Unnamed_1

Genes (74): PTK2 AEBP1 GSTM4 SOS1 EPB41L3 CRISPLD2 EIF5A NFIB GSTM3 CES1 HSPA2 HLA-B SLC1A4 EFHD1 RUNX1T1 GSTT2 ADCY9 FEZ1 SGCA MTUS1 HSPB6 TOX MICAL1 ELN GSTM2 SF1 CX3CL1 MYLK PLA2G4C IL15 MID1 CRYBB2 GFRA1 HEY2 ZFP36L2 KCNK2 GGT1 NLGN1 SLC38A4 PPP1R12B SYDE1 EFNB2 LOC102724197 PSMB9 MSX1 CA12 IGFBP5 CCN5 PSPH GSTM1 LUZP2 NPR3 ADGRG1 GCFC2 HLA-F BST1 LTBP1 RAB3B CACNB4 ADA AMFR IGFBP3 ADCY3 DDX17 ACOT2 RPP25 COL18A1 GGTLC1 ERAP2 FGF9 PDE4DIP AGAP1 RGS5 NQO2
Column: pone.0002847.s004.xls-Increased_AA_vs_CA-Unnamed_1
Caption: OMIM and Entrez PubMed. The complete list of the functional categories is shown in **Table S4**  Functional analysis of genes differentially expressed in AA vs. CA. Functional classification of genes differentially expressed in AA ONH astrocytes compared to and CA ONH astrocytes.(0.06 MB DOC)  Click here for additional data file

Genes (32): GRK3 ST3GAL5 NID2 TEK ATP10A GLRX RIN3 MAGED4 ITGA6 CFLAR LRRC17 UCHL1 SLC39A4 JUP FZD7 SRSF6 PLOD2 SOX11 TNFSF4 NPAS2 VEGFA ANTXR1 STXBP6 LRRN3 HBEGF SPCS3 STAC IL6 MFAP2 RNF20 FLNB HLA-DPA1
Column: pone.0002847.s004.xls-Decreased_AA_vs_CA-Unnamed_1

Genes (127): OGFR MCUB LOC102724197 ARHGEF9 PLPP1 GGTLC1 SRR CX3CL1 ADA PSPH BASP1 HLA-G EIF5A IGFBP3 ARID5B EPB41L3 EFNB2 MSX1 DOCK10 MID1 TP53I11 NLGN1 AGAP1 RPS26 HPCAL1 WDR18 AMFR GSTM1 IGFBP5 MICAL1 QPCT RNF216 ADGRG1 CES1 LSS GSTT2 CENPB MICAL3 DBN1 NPR3 HEY2 TNFAIP8 LUZP2 ELN ALPL LMOD1 HSPA2 TOX HSPB6 ERAP2 TGFBI RUNX1T1 RPP25 NF2 GLIPR1 GFRA1 CCN5 PARP12 PSMB8 NFIB POLR1D NQO2 CRISPLD2 GSTM4 CRYBB2 CACNB4 SGCA GGT1 PEX6 GCFC2 ZRANB1 CRAT SH2D4A PDE4DIP CRYZ KRR1 SOS1 SYDE1 AEBP1 RTN2 PSMB9 PDLIM7 HLA-B IL15 SASH1 EFHD1 MTUS1 N4BP2L1 RGS5 GSTM3 INSIG1 OBSL1 CPQ OXTR CDK11A LTBP1 GSTM2 MYLK HLA-A KCNK2 COL18A1 CA12 RAB3B HLA-F RCAN2 SLC38A4 SMUG1 PTK2 FEZ1 RDH5 PLA2G4C ACOT2 BST1 SF1 FGF9 DDX17 ADA2 CDKL1 ZFP36L2 SLC1A4 ADCY9 PER3 PTMS PDLIM2 PPP1R12B FOSL2 ATP6V0E2
Column: pone.0002847.s002.xls-Inc_Genes_AA-CA_p_0_05-Unnamed_1
Caption: 87. Among these, 47 genes were upregulated and 40 genes were downregulated in AA (**Table S2**)  Genes differentially expressed in ONH astrocytes from normal AA donors compared to their caucasian counterpart using RMA SAM. List of genes differentially expressed in AA ONH astrocytes compared to CA ONH astrocytes, obtained by RMA-SAM analysis.(0.11 MB DOC)  Click here for additional data file

Genes (121): PRDX6 RGS2 CFLAR ATP10A COL13A1 CHN1 ANTXR1 GLRX PLOD2 CPA4 EXTL1 ITGA6 NPAS2 MYOZ2 PTS HGD CTSC FMOD GPX3 P4HA2 SLC39A4 BHLHE40 APBB2 UCP2 KRT8 FLT1 NID2 SLC24A3 FLNB CCDC68 CLIC5 SINHCAF COL4A6 MFAP2 BBS9 HLA-DPA1 EIF5A PPME1 RARB ZNF804A SRSF6 UBFD1 ST3GAL5 RBM3 RALGDS ITGB4 TEK SOX11 MAB21L1 FZD7 AGT SPCS3 KRT18 PLAUR RIN3 IL20RA STXBP6 SPRY1 MAP3K9 ANXA10 LRRN3 MAGED4 EPHB4 TNFSF4 MAP3K5 ADAMTS3 OAZ1 STAC BEX4 TNFRSF10D CCND2 EMC1 TSPAN13 EPHA5 UCHL1 HDAC9 LRRC17 HBEGF BNIP3 RUNX1 IL6 LIF TRIB3 TIMP1 SEMA6D RGS7 PTHLH TMEM187 VEGFA RNF20 ESM1 EPHA2 NPC1 LXN S100A3 GRK3 GALC QPRT JAM2 CCL20 HLA-DMB JUP PSTPIP2 MTRR PTPN3 ELP5 GNA14 DSG2 STC1 ZNF468 SLC12A8 TGM2 SEMA3A AK2 NPAS1 ANGPT1 ADI1 PAMR1 PTGS2 SLC4A7 AMPD3
Column: pone.0002847.s002.xls-Dec_genes_AA-CA_p_0_05-Unnamed_1

Genes (45): HLA-F EPB41L3 CPQ RPP25 CCN5 EFNB2 ADGRG1 RGS5 GSTM2 GCFC2 PDE4DIP AMFR NQO2 GSTT2 SOS1 HLA-B CA12 PSPH RAB3B SGCA GGTLC1 PPP1R12B PEX6 LUZP2 PSMB9 NLGN1 GGT1 BST1 ELN LOC102724197 MICAL1 GSTM1 PLA2G4C DDX17 ZFP36L2 CRYBB2 CACNB4 TOX LSS ACOT2 HSPA2 PSMB8 SYDE1 MSX1 GFRA1
Column: pone.0002847.s002.xls-Inc_genes_AA-CA_p_0_01-Unnamed_1

Genes (37): BHLHE40 ANTXR1 SLC39A4 LRRC17 RBM3 HBEGF EPHB4 PLOD2 RNF20 IL6 FZD7 STAC NPAS2 VEGFA STXBP6 SOX11 GRK3 TEK KRT8 ATP10A ADI1 NID2 UCHL1 CFLAR SRSF6 HLA-DPA1 LRRN3 MAGED4B MFAP2 FLNB JUP SPCS3 TNFSF4 GLRX ELP5 ITGA6 ST3GAL5
Column: pone.0002847.s002.xls-Dec_genes_AA-CA_p_0_01-Unnamed_1

Genes (110): TP53BP1 CDKL1 JAM2 IL15 CPA4 MYLK VEGFA GGTLC1 GRK3 TNFSF4 AGT LOC102724197 AKT3 GSTM3 SMUG1 PSMB9 RALGDS EFNB2 HTRA2 ADA GPX3 NPC1 CTSC GGT1 AEBP1 ITGB4 NF2 RUNX1 IGFBP3 ADAMTS3 HSPA2 CX3CL1 PRDX6 PTGS2 DSG2 INSIG1 HILPDA TIMP2 NID2 JUP CCL20 CDH11 QPRT ADGRG1 GSTM2 HBEGF BST1 CDK11A PLPP1 MLX PSMB8 SPRY1 FMOD CFLAR RGS2 FEZ1 ZFP36L2 GSTM1 UCHL1 AMFR IL6 RGS9 EPHB4 SLC25A36 HDAC9 RGS5 NLGN1 LMAN2L PLAUR PAMR1 PLA2G4C UCP2 TIMP1 DBN1 SORBS3 ELN GSTT2 QPCT COL18A1 TUBB2B MAP3K9 ITGA6 EPHA5 EPHA2 TEK IL20RA PTK2 COL4A6 STC1 GSTM4 TGM2 PTHLH FGF9 ATP6V0E2 TGFBI APBB2 RGS7 MAP3K5 TRIB3 CPQ FLT1 CCN5 BNIP3 TP53I11 LIF ERAP2 RNF216 ARHGEF9 SOS1 HSPB6
Column: pone.0002847.s005.xls-Sheet1-Unnamed_1
Caption: Ontology Consortium using gene list generated by Limma package yielded similar results as above (**Table S5**)  Selected Gene ontology for AA-CA comparison. Gene Ontology for genes differentially expressed in AA ONH astrocytes compared to and CA ONH astrocytes.(0.04 MB DOC)  Click here for additional data file

Paper: PMC2518525
